Paper: PMC10702013
Gene lists read by software from the paper's tables and supplementary files (Rummagene). Names were converted to human gene symbols, whatever the organism studied; row order is not kept.

Column: 12967_2023_4780_MOESM3_ESM.docx-0-Protein
Caption: (PBST) at room temperature for 1 h and incubated with primary antibodies (Additional file **3**)  Additional file 3: Table S1. Antibody list
Genes (6): BAX, BCL2, GAPDH, MFN2, OPA1, PKM
